Source: Rummagene, which extracts columns of genes from supplementary tables. Genes are given as human symbols even where the study used another organism, and not in the table's order.

Genes (420): ABAT ABHD5 ACTG1 ADCY1 ADCY2 ADCY3 ADCY4 ADCY5 ADCY6 ADCY8 ADCY9 ADORA1 ADORA2A ADRB1 ADRB3 AGTR1 AKT1 AKT2 AKT3 ALOX15 ALOX5 ANGPT1 ANGPT2 ANGPT4 APBB1IP APP ARRB1 ARRB2 ATF2 ATF6B ATP1A2 ATP1A3 ATP1A4 ATP1B2 ATP2B2 ATP2B3 ATP2B4 ATP4A ATP4B BAD BCAR1 BMAL1 C1QA C1QB C1QC C1R C2 C4A C4B C4BPA CACNA1A CACNA1B CACNA1C CACNA1D CACNA1G CACNA1H CACNA1I CACNA1S CACNA2D2 CACNA2D3 CACNA2D4 CACNB1 CACNB2 CACNG1 CACNG2 CACNG3 CACNG4 CACNG5 CACNG6 CACNG7 CACNG8 CALM2 CALM3 CALML4 CALML6 CALY CAMK2A CAMK2B CAMK2G CAMKK2 CASP1 CCKBR CCL1 CCL11 CCL13 CCL14 CCL16 CCL22 CCL23 CCL24 CCL25 CCL3 CCL4 CCL4L1 CCL4L2 CCL5 CCL8 CCND1 CCR1 CCR10 CCR2 CCR3 CCR5 CCR6 CCR7 CCR8 CD38 CD40LG CDC42 CFTR CHRM3 CNR1 CREB3 CREB3L1 CREB3L3 CREB5 CSF1R CX3CL1 CX3CR1 CXCL14 CXCL5 CXCL6 CXCR1 CXCR2 CXCR5 CYP11A1 CYP11B2 CYP21A2 CYP2C18 CYP2C19 CYP2D6 CYP2D7 DAGLA DAGLB DDC DOCK2 DRD3 DRD4 DRD5 DUSP1 EEF2 EEF2K EFNA1 EFNA2 EFNA3 ELK1 ELMO1 EPHA2 EVL EZR F2R FCER1A FGF1 FGF10 FGF18 FGF19 FGF2 FGF20 FGF21 FGF23 FGF3 FGF4 FGF5 FGF8 FGFR1 FGFR2 FGFR3 FGFR4 FGR FLT1 FLT4 FOS FPR1 FYB1 GABARAP GABBR1 GABBR2 GABRA1 GABRA2 GABRA3 GABRA5 GABRA6 GABRB1 GABRB2 GABRB3 GABRD GABRG2 GABRG3 GABRP GABRR2 GABRR3 GAD1 GAD2 GLS2 GNA11 GNAI2 GNAO1 GNAS GNB2 GNB3 GNG12 GNG3 GNG4 GNG7 GNGT1 GNGT2 GRIA1 GRIA2 GRIA4 GRIN1 GRIN2A GRIN2B GRK1 GRK2 GRK3 GRK5 GRK6 GRK7 GSK3B HLA-DMA HLA-DMB HLA-DOA HLA-DOB HLA-DPA1 HLA-DPB1 HLA-DQA2 HLA-DRA HLA-DRB1 HLA-DRB5 HRAS HRH2 HTR1A HTR1B HTR1D HTR1E HTR2A HTR2C HTR3A HTR3B HTR3D HTR4 HTR5A HTR6 IGF1 IGF1R IL10 IL12B IL1B IL23A IL3 IL6 IL9 INS INSR IRF8 IRS2 IRS4 ITGA2B ITGAL ITGAM ITGB2 ITK ITPR1 JAK3 JMJD7-PLA2G4B KCND2 KCNJ1 KCNJ10 KCNJ14 KCNJ15 KCNJ16 KCNJ3 KCNJ4 KCNJ5 KCNJ6 KCNJ9 KCNK3 KCNK9 KCNN2 KCNQ1 KDR KIF5C LCP2 LIPE LPAR5 LRTOMT LY96 LYN MAGI1 MAGI2 MAP2K2 MAP2K3 MAPK12 MAPK13 MAPK3 MAPK8 MC2R MEF2C MET MGLL MRAS MS4A2 MYL6 MYLK MYLK3 MYLK4 NFATC1 NFATC2 NFATC4 NFKBIB NGFR NLRP3 NOD1 NOS2 NOS3 NPPA NPR1 NPY NR4A2 OXT PAK1 PARD6A PDE2A PDGFA PDGFB PDGFD PDGFRA PF4V1 PFN3 PIK3CD PIK3CG PIK3R1 PIK3R2 PIK3R5 PIK3R6 PLA2G4B PLA2G4E PLAAT3 PLCB1 PLCB2 PLCB4 PLCE1 PLCG2 PLIN1 PNPLA2 POMC PPP1CA PPP1R12C PPP1R1B PPP2CA PPP2CB PPP2R1B PPP2R2B PPP2R2C PPP2R2D PPP2R5C PPP3R2 PREX1 PRG2 PRKAB1 PRKAB2 PRKAG2 PRKAG3 PRKCA PRKCB PRKCG PRKCZ PRKG2 PTGER3 PTK2 PTK2B PYCARD RAC2 RALGDS RAP1A RAP1GAP RAPGEF3 RAPGEF4 RAPGEF5 RASGRP2 RASGRP3 RASSF5 RELA RGS14 RNASE3 ROCK2 RYR1 RYR2 SERPING1 SFTPA1 SFTPA2 SHC2 SIPA1 SIPA1L3 SLC12A5 SLC18A1 SLC18A2 SLC32A1 SLC4A2 SLC6A1 SLC6A12 SLC6A13 SLC6A3 SLC6A4 SLC9A1 SST STAT2 STAT5B TH TLN1 TLR4 TNF TPH1 TPH2 TRPM2 TSHR VAV1 VAV2 WAS XCR1
Column: pone.0306036.s002.csv--aadmr_genes; pone.0306036.s002.csv--unique_aadmr_genes

Genes (118): ACTG1 ADCY1 ADCY2 ADCY3 ADCY4 ADCY5 ADCY6 ADCY8 ADCY9 ADRB1 ASIC2 ATP2A2 CACNA1A CACNA1C CACNA1D CACNA1S CACNA2D2 CACNA2D3 CACNA2D4 CACNB1 CACNB2 CACNG1 CACNG2 CACNG3 CACNG4 CACNG5 CACNG6 CACNG7 CACNG8 CALHM1 CD28 CD80 CHRM3 DES ENTPD2 GABBR1 GABBR2 GABRA1 GABRA2 GABRA5 GABRA6 GNAS GRM1 GRM4 GZMB HCN4 HLA-A HLA-B HLA-DMB HLA-DOA HLA-DOB HLA-DPA1 HLA-DPB1 HLA-DQA2 HLA-DRA HLA-DRB1 HLA-DRB5 HLA-E HLA-G HTR1A HTR1B HTR1D HTR1E HTR3A HTR3B HTR3D HTR3E IGF1 IL1B IL6 ITGA11 ITGA2B ITGA3 ITGA6 ITGA7 ITGA8 ITGA9 ITGB4 KIR2DL1 KIR2DL3 KIR3DL1 KIR3DL2 KIR3DL3 KLRC1 LAMA2 LMNA MYBPC3 MYH6 MYH7 P2RX2 P2RX3 PDE1A PDE1C PKD2L1 PLCB1 PLCB2 PLCB4 RYR2 SCN2A SCN3A SCNN1A SLC8A1 SLC8A2 SLC8A3 TAS1R1 TAS1R2 TAS2R1 TAS2R16 TAS2R39 TAS2R40 TAS2R9 TGFB3 TNF TNNC1 TNNT2 TPM3 TRPM5 TTN
Column: pone.0306036.s002.csv--drmcate_genes; pone.0306036.s002.csv--unique_dmrcate_genes

Paper: PMC11213316
